Paper: PMC3185787
Source: Rummagene, which extracts columns of genes from supplementary tables. Genes are given as human symbols even where the study used another organism, and not in the table's order.

Column: viruses-03-01281.nxml--Autophagy_Gene
Caption: genes because they have been demonstrated to have functions related to the autophagy pathway (**Table 1**)  Genes related to the autophagy pathway associated with inflammatory bowel disease. The association between inflammatory bowel disease and the genes below the divider requires further validation. The right column indicates if a gene has been demonstrated to function in an antiviral responseATG16L1NOD2IRGMXBP1LRRK2VAMP3STAT3DAPULK1TLRs
Genes (9): XBP1 ATG16L1 VAMP3 IRGM LRRK2 DAP STAT3 ULK1 NOD2
